Gene lists read by software from the paper's tables and supplementary files (Rummagene). Names were converted to human gene symbols, whatever the organism studied; row order is not kept.

Genes (12): BAX BCL2 CCND1 CCNE1 E2F1 EGR1 FOS GAPDH MKI67 MYC POU5F1 SOX2
Column: ijms-26-00147.nxml-Table_1-Gene_Name

Paper: PMC11720446
